Paper: PMC11857236
Gene lists read by software from the paper's tables and supplementary files (Rummagene). Names were converted to human gene symbols, whatever the organism studied; row order is not kept.

Column: medicina-61-00271.nxml-Table_4-Gene_TranscriptIsoform
Genes (6): MLH3, CAPN10, GDF9, HABP2, SLC19A1, IRS1
